Paper: PMC8159725
Source: Rummagene, which extracts columns of genes from supplementary tables. Genes are given as human symbols even where the study used another organism, and not in the table's order.

Column: 10708_2021_Article_10445.nxml--Unnamed_0
Caption: individual weight of sub-criteria with the weight of the corresponding criteria (Chang, 1996). Table **5**  Normalized weight of main and sub-criteriaLocal weightsLowerC1C2C3Sub-criteriaC11C12C13C21C22C23C24C25C31C32C33
Genes (7): POLR3G, POLR3H, NUCLEOLIN, CD82, SUPT20H, CKLF, TBL1XR1

Column: 10708_2021_Article_10445.nxml--Criteria
Genes (9): NUCLEOLIN, SUPT20H, CKLF, POLR3H, TBL1XR1, CD82, C3, C2, POLR3G
